Paper: PMC10300552
Source: Rummagene, which extracts columns of genes from supplementary tables. Genes are given as human symbols even where the study used another organism, and not in the table's order.

Column: mmc2.xlsx-Late_bias_associated_genes-Gene_name
Caption: of 1,662 individuals and their parents using data from six sequencing cohorts (Table 1; **Table S1**)  Table S1. Additional information regarding LCL and CLL samples, related to STAR Methods
Genes (97): ADGRD1, ADGRL2, ADGRL3, AGBL4, AGMO, ATRNL1, BCL6, BRINP3, CACNA2D1, CACNG7, CADM2, CCSER1, CDH12, CDH18, CFAP46, CHCHD6, CHLSN, CSMD1, CSMD3, CTNNA2, CTNND2, DAP3, DCC, DEFB124, DGKB, DIP2C, DPP10, EPHA5, EPHA6, ERBB4, EYS, FSTL5, GPC5, GPC6, GRID2, GRIK2, GXYLT1, IMMP2L, INPP4B, INPP5A, KLHL1, LINGO2, LMF1, LRMDA, LRP1B, LRRC4C, LRRTM4, MAGI2, MAPK8IP3, MDGA2, MGAT4C, NALF1, NELL1, NFATC1, NKAIN2, NLGN1, NOMO1, NRG1, NRG3, NRXN1, NRXN3, NSF, OPCML, OXNAD1, PABPC4L, PCDH15, PCDH7, PCLO, PIK3C2G, PLGRKT, PPP2R2D, PRKAR1B, PTPRN2, RALYL, RBFOX1, RFTN1, ROBO1, ROBO2, RPTOR, SEMA3A, SEMA3E, SERPINA1, SGCZ, SORCS1, SPOCK3, STPG2, TENM2, TENM3, TERT, THBS2, THSD7B, TPK1, TRAF7, TTC34, USH2A, VPS53, ZFPM2

Column: mmc2.xlsx-Mutation_load_associated_genes-Gene_name
Caption: of 1,662 individuals and their parents using data from six sequencing cohorts (Table 1; **Table S1**)  Table S1. Additional information regarding LCL and CLL samples, related to STAR Methods
Genes (6): BCL6, PABPC4L, PIK3C2G, PTPRN2, RBFOX1, SEMA3C
